Paper: PMC11255294
Gene lists read by software from the paper's tables and supplementary files (Rummagene). Names were converted to human gene symbols, whatever the organism studied; row order is not kept.

Column: 41467_2024_50263_MOESM8_ESM.xlsx-Figure_3D-Unnamed_1
Genes (89): ACTB, B2M, BCL6, CCL11, CCL5, CCL7, CCR2, CCR3, CCR4, CCR5, CD27, CD28, CD4, CD40LG, CD80, CD86, CEBPB, CREBBP, CSF2, CTLA4, CXCR3, EBI3, FASLG, GAPDH, GATA3, GFI1, HAVCR2, HPRT1, ICOS, IFNG, IL10, IL12B, IL12RB2, IL13, IL13RA1, IL15, IL18, IL18R1, IL1R1, IL2, IL24, IL25, IL27, IL27RA, IL2RA, IL3, IL33R, IL4, IL4R, IL5, IL6, IL6R, IL7, IL7R, IL9, IRF1, IRF4, JAK1, JAK2, LAG3, LAT, LTA, MAF, MAPK8, NFATC1, NFATC2, PCGF2, PTGDR2, PTPRC, RPLP0, SFTPD, SLC11A1, SOCS1, SOCS5, SPP1, STAT1, STAT4, STAT6, TBX21, TGFB3, TLR4, TLR6, TNF, TNFRSF8, TNFRSF9, TNFSF4, TYK2, VEGFA, YY1
